Paper: PMC6252231
Gene lists read by software from the paper's tables and supplementary files (Rummagene). Names were converted to human gene symbols, whatever the organism studied; row order is not kept.

Column: SCI2018-5912194.nxml--Symbol
Caption: NFκB, HIF1A, and BIRC3 were significantly upregulated, and the Bcl2 gene was significantly downregulated (**Table 2**)  List of differentially expressed genes in MCF7 cells exposed to hUCMSC-CMNLRP1CASP4TLR2TLR6NFκBHIF1ABIRC3Bcl2
Genes (7): TLR2, BIRC3, TLR6, CASP4, NFASC, HIF1A, NLRP1
